Paper: PMC10331015
Gene lists read by software from the paper's tables and supplementary files (Rummagene). Names were converted to human gene symbols, whatever the organism studied; row order is not kept.

Column: fonc-13-1153082.pdf-2-Unnamed_0
Genes (16): RPS20, RPS18, RPS26, RPS5, RPS21, RPS15, RPS25, RPS13, RPS19, RPS27, RPS24, PSMD1, RPS16, RPS23, RPS17, RPS28

Column: Table_1.pdf-0-Genes
Caption: and flanking intronic sequences of 49 genes considered clinically relevant in hematologic malignancies ( **Table S1**)  Click here for additional data file
Genes (10): CTNNA1, BCOR, CALR, CSF3R, CUX1, BRAF, CBL, ASXL1, CEBPA, BCORL1

Column: Table_1.pdf-1-DDX41
Caption: and flanking intronic sequences of 49 genes considered clinically relevant in hematologic malignancies ( **Table S1**)  Click here for additional data file
Genes (37): JAK1, NOTCH1, KMT2A, SH2B3, SF3B1, TET2, GNAS, PAX5, RUNX1, WT1, U2AF1, STAG2, IDH2, FBXW7, SETBP1, ETNK1, IRF1, RAD21, PPM1D, IDH1, MPL, NRAS, DNMT3A, NPM1, SRSF2, JAK2, ETV6, GATA2, FLT3, EZH2, PHF6, KRAS, PTPN11, IKZF1, MYD88, TP53, KIT
